Gene lists read by software from the paper's tables and supplementary files (Rummagene). Names were converted to human gene symbols, whatever the organism studied; row order is not kept.

Genes (8): CCR2, IRF1, CCR7, HLX, CCL19, SOCS5, RIPK2, ANXA1
Column: 41467_2025_63711_MOESM1_ESM.pdf-28-Positive_regulation_of

Genes (10): PRDM1, CCR7, IL10, TGFB1, IL7R, FOXP3, STAT5B, STAT5A, IL2RA, SELL
Column: 41467_2025_63711_MOESM1_ESM.pdf-28-Unnamed_0

Genes (15): IL23A, CCL4, IL6, IL16, CCL5, IL24, TNF, CCL3, IFNG, IL13, IL32, CSF2, IL2, CCL20, CCL4L2
Column: 41467_2025_63711_MOESM1_ESM.pdf-28-Unnamed_1

Genes (25): ITGA6, ITGB5, ITGA11, ITGAV, ITGB3, ITGAM, ITGB2, ITGA10, ICAM1, ITGAX, ITGAD, ITGB7, SELPLG, ITGB4, ITGA9, ITGA2, ITGB1, ITGA2B, ITGB8, ITGA8, ITGA3, ITGA4, ITGAE, ITGA5, ITGAL
Column: 41467_2025_63711_MOESM1_ESM.pdf-28-Unnamed_2

Genes (8): PRF1, GZMB, GNLY, GZMK, GZMH, GZMM, NKG7, GZMA
Column: 41467_2025_63711_MOESM1_ESM.pdf-28-Unnamed_3

Genes (8): HLA-DRB1, CD44, CD69, CD28, CD38, CD27, TUBA1B, IL3RA
Column: 41467_2025_63711_MOESM1_ESM.pdf-28-Unnamed_4

Paper: PMC12489100
